Paper: PMC12851964
Source: Rummagene, which extracts columns of genes from supplementary tables. Genes are given as human symbols even where the study used another organism, and not in the table's order.

Column: DataSheet1.csv--gene
Genes (532): ACADVL ACBD3 ACTA2 ACTN4 ACTR2 ADAM12 ADAMTS1 ADAMTS4 ADCY3 ADGRA2 ADGRF5 ADIRF ADM ADRM1 AKT3 ALDOA ANGPTL4 ANKRD28 ANO1 ANTXR1 AOPEP APBB2 APCDD1 APH1A APOLD1 ARF5 ARHGAP1 ARHGAP5 ARHGEF17 ARID1A ARID1B ARPC5 ARPP19 ASPN ATP2A2 ATP2B4 ATP5ME ATP6V0C ATXN1 AUP1 AVPR1A AXL BAG3 BCAP31 BNIP3 BNIP3L BPNT2 BRD7 BRI3 BTG1 C11orf96 C1QTNF1 C1S C1orf54 C6orf62 CACYBP CALD1 CALM2 CAMK2N1 CAMSAP2 CAPNS1 CAPZA1 CAV1 CAV2 CBX3 CBX6 CCDC102B CCN1 CCN2 CCND2 CCT4 CD151 CD81 CD99 CDC37 CDH6 CDK6 CDV3 CEBPB CFAP97 CFD CFL2 CHN1 CHSY1 CIAO2B CLU CNBP CNPY2 COBLL1 COL14A1 COL1A1 COL1A2 COL3A1 COL4A2 COL5A2 COX17 COX7A1 CPEB4 CREBRF CRIM1 CRYAB CSNK1D CSNK2B CTSO CTSZ DAPK3 DDIT4 DDOST DDR2 DDT DDX39B DEPP1 DGKH DNAJA1 DNAJB1 DNAJC1 DSTN DYNC1I2 EBF1 ECM2 EDIL3 EEF1G EFHD1 EGFL6 EGFLAM EIF4A1 EIF5 ELK3 EMC4 EMD ENAH ENO1 ENPEP ENTPD1 EPAS1 ERGIC3 ERO1A ERP29 ETS1 EVA1B FAM107B FAM120A FAM13C FAM162A FBLN1 FILIP1 FILIP1L FJX1 FKBP10 FKBP8 FOS FOSL2 FRG1 FRMD4A FTH1 FTL FUNDC2 FUS FXYD5 GABARAP GALNT1 GAPDH GASK1B GJC1 GLS GNAS GNB1 GNB2 GNB4 GNG10 GOLIM4 GPI GRINA GSN GUCY1A1 GUCY1A2 GUCY1B1 H1-10 H4C3 HERPUD1 HES1 HES4 HEXB HIGD1B HILPDA HIP1 HIPK1 HLA-A HLA-C HM13 HNRNPD HNRNPH1 HSP90AB1 HSPA1A HSPA1B HSPA2 HSPA5 HSPA6 HSPA8 HSPD1 HSPE1 HSPH1 ID4 IER2 IER3 IER5 IFI16 IFITM1 IFITM3 IFRD1 IGFBP4 IGFBP5 IGFBP6 ILF2 IMPDH2 INHBA INPP4B IRAG1 IRF2BPL ITGA1 ITGA7 ITGAV ITGB1 ITPRIPL2 JAG1 JUN JUND KANK2 KCNE4 KDELR1 KIAA0040 KIRREL1 KLF9 KLHL23 KLHL42 KNOP1 KRT18 KRTCAP2 LAMA4 LAMA5 LAMB2 LAMC1 LARP7 LASP1 LDHA LEPROT LGALS3 LGALS3BP LGI4 LINGO1 LMAN2 LNPEP LPP LTBP1 LTBP4 LTBR LURAP1L LY6E LZTS1 MAF MAFF MAP1LC3B MAP3K2 MAP3K20 MAP3K7CL MAP7D3 MAPK1 MARCKS MBNL1 MCAM MDK MDM4 MEA1 MED10 MED13L MEF2C MEF2D MFAP4 MGP MIB1 MICOS10 MICOS13 MIF MMP11 MRPL18 MRPL33 MRPS24 MSRB3 MT-ATP6 MT-ATP8 MT-CO2 MT-CO3 MT-CYB MT-ND1 MT-ND2 MT-ND3 MT-ND4 MT-ND4L MT1E MT1M MXRA7 MYDGF MYLK NAB1 NAP1L1 NAPA NCK2 NCKAP1 NDRG1 NDUFB1 NDUFV1 NET1 NEU1 NEURL1B NEXN NFIL3 NFKBIA NGRN NME2 NMT1 NOTCH3 NPM1 NPTN NR2F2 NSA2 NUCB1 NUCKS1 NUDC NUDT4 OAZ1 OAZ2 OTUB1 P4HA1 P4HA2 P4HB PALM2AKAP2 PARM1 PAWR PBRM1 PDE3A PDE5A PDGFA PDIA3 PDK4 PDLIM5 PDS5B PEAK1 PFKL PGK1 PHB1 PHLDB2 PI15 PICALM PKM PLD3 PLEKHA2 PLIN2 PLOD1 PLOD2 PLP2 PLPP1 PLS3 PLTP PMEPA1 POLD4 POLR2E POLR2J3 POSTN PPDPF PPP1CB PPP1R12A PPP1R12B PPP1R14A PPP1R15A PPP2CB PPP2R5E PRDM1 PSMA6 PTEN PTK2 PTOV1 PTP4A1 PTPN12 PTPRG PURA PURB QKI QSOX1 R3HDM2 RAB11B RAB21 RABGAP1 RALBP1 RALY RAP2A RASAL2 RASD1 RBIS RBM4 RCN1 RELB REV3L RGS2 RHOQ RNASEK RNF114 RNF152 RO60 ROCK2 RPL17 RPL21 RPL23 RPL27A RPL41 RPL8 RPLP0 RPN1 RPS10 RPS11 RPS20 RPS27L RPS29 RRAGA RRAS RTN3 RYBP S100A10 S100A4 SARAF SARNP SASH1 SAT1 SDC2 SDF4 SDHA SEC13 SEC23A SELENOH SEMA5A SEPTIN11 SEPTIN2 SEPTIN7 SERPING1 SERPINH1 SERTAD1 SET SF3B2 SFRP2 SH3BGRL SH3PXD2A SHMT2 SLBP SLC16A3 SLC25A6 SLC39A1 SLC3A2 SLC75A1 SLCO3A1 SLMAP SMARCE1 SMIM30 SOD2 SORT1 SPATS2L SPRED1 SQSTM1 SRSF10 SRSF6 SRSF7 STEAP4 STIP1 STK38L SULF1 SVIL SYNE2 SYNPO2 SYTL2 TAF15 TALDO1 TBL1XR1 TBX2 TCF4 TCIM TCP1 TDO2 TGFBI TIMP2 TINAGL1 TKT TLE5 TM9SF3 TMED9 TMEM176A TMEM176B TMEM179B TMEM47 TMX3 TNIP1 TOMM5 TOMM6 TOX4 TPI1 TPM1 TPPP3 TRAPPC5 TSPYL2 TUBB4B TUFM TWSG1 UBC UBE2H UBE2V1 UGCG UTRN VAT1 VCAM1 VCL VCP VEGFA VKORC1 VMP1 WIPF1 YAP1 ZBTB20 ZFAND2A ZFHX3 ZFP36L1 ZFP36L2 ZMAT3 ZMIZ1 ZNF503 ZNF703

Column: DataSheet2.csv--gene
Genes (544): ABCA4 ACOXL ACP6 ACSBG1 ACSF2 ACSM6 ADAM12 ADAM23 ADAMTS12 ADAMTS15 ADCY9 ADD2 ADGRD1 ADIRF AHNAK2 AIFM3 AKR1C3 ALDH1A2 ALDH1L2 ALOX5 AMT ANGPTL2 ANKRD29 ANLN ANXA5 ANXA6 AOC2 AOX1 APCDD1L APLP1 APOL4 AQP12A AQP12B ARHGAP27 ARHGEF10L ARL4C ART3 ASB5 ASIC1 ATF7IP2 ATP8B2 ATXN1 AXL B3GNT3 BACH2 BARX2 BCAT2 BCHE BEND5 BHLHE41 BICDL2 BMP1 BMPR1B BNC2 BOC BTG2 C12orf75 C19orf18 CACNA1D CACNA2D1 CADM3 CALD1 CAPN13 CAPN2 CAPN5 CARD11 CASQ1 CASQ2 CAV1 CAV2 CCDC80 CCIN CCN2 CD109 CD36 CD7 CD74 CDCA7L CDH11 CDH16 CDH2 CDH23 CDK14 CDON CERK CES1 CHAD CHGA CHI3L2 CHIA CHST15 CLCN4 CLDN23 CLDN4 CLDN6 CLIC4 CLSTN2 CMA1 CNTNAP2 COL12A1 COL3A1 COL5A1 COL5A2 COL6A2 COL8A1 CPA3 CPA4 CPXM1 CPXM2 CRB3 CRISPLD2 CROT CRYAB CRYBB1 CTSB CTSE CTSG CTSH CTSV CXADR CXCL12 CYP1B1 CYP3A7 CYP4F12 CYP7B1 CYS1 DACT1 DCN DDR2 DEGS1 DENND2D DGKI DHRS2 DIXDC1 DLEC1 DNASE1L3 DOK7 DPF1 DPYSL3 DSC2 DSC3 DSG3 DSP DTNA ECM1 ECM2 EFEMP1 EGFR EGR2 ELOVL4 EMP1 EPGN EPHB6 EPS8L3 ERICH5 ERLN ESPN ESRP2 EVA1C EVC EVPLL FA2H FAIM2 FAM110B FAM180A FAM3B FAM43A FASLG FBN1 FBP1 FBP2 FBXO17 FBXO32 FERMT2 FGF1 FGF7 FHL1 FILIP1L FKBP10 FLNC FMOD FOXA1 FOXL2 FRMD4B FRMPD2 FSIP2 FSTL1 FXYD6 GALNT5 GAP43 GAS6 GATA2 GDF5 GJD3 GKN1 GLIS2 GLT8D2 GNB4 GPR160 GPRC5C GRP GSDMB GSTM1 GULP1 GXYLT2 GYPC GZMA HAVCR1 HEG1 HES2 HHIPL1 HIC1 HID1 HMCN1 HNF1B HOXB5 HPSE HS3ST5 HSD3B1 HSPB6 HSPB7 HTR1D HYCC1 ICAM5 IFNG IGFBP5 IGFL2 IGLON5 IGSF10 IL1RAP IL2RB IL33 IL33R IL9R ISLR2 ITGA11 ITGB3 ITGB8 ITPRID2 ITPRIP KANK4 KATNAL1 KCNE4 KHDC1L KIRREL1 KISS1 KITLG KLF17 KLHDC7A KLHL4 KLK10 KLK5 KLK6 KLK8 KLK9 KREMEN2 KRT6B KRTAP5-7 KRTDAP LCE3D LCK LDLR LEAP2 LEFTY2 LGALS1 LMOD1 LOXL2 LRFN2 LRIG1 LRRC17 LRRN2 LTBP2 LYPD6 MAMDC2 MAOA MAP1A MAP1B MAP2 MAP7D3 MAPK12 MBOAT2 MCF2L MECOM MFAP3L MFGE8 MLIP MN1 MOGAT2 MSC MSRB3 MT1X MTHFD1L MTHFD2 MUC4 MYADM MYC MYLIP MYLK NAV3 NCAM1 NCAM2 NEGR1 NEIL1 NFATC1 NGF NHERF4 NIBAN1 NID1 NLN NLRC5 NPAS2 NR1H4 NREP NRP2 NT5M NTMT2 NTRK2 NUDT10 NXPE3 OGFRL1 OGN OLFM4 OLFML2B OLFML3 OMD OSBPL6 OTOF OVGP1 OXCT1 P4HA3 PALLD PAPSS2 PAQR8 PATZ1 PAX6 PCDH7 PCP2 PCSK5 PCSK9 PDGFC PDLIM2 PDLIM3 PDZRN4 PGBDF PGM1 PGM2L1 PHLDA1 PIK3C2B PITX1 PITX3 PLA2G6 PLCXD2 PLEKHG4B PLEKHH1 PLEKHS1 PLIN4 PLK2 PM20D1 PNMA8A PODNL1 POLR3G POPDC1 POU5F1 PPM1J PPP1R14D PPP2R2B PPP2R2C PRICKLE1 PRKG1 PRND PRPH PRR15 PRR16 PRSS35 PSCA PSD2 PTCHD4 PTGER3 PTPRD PTPRM PTPRR PTTG2 PXDN PYDC1 PYGO1 RAB3IL1 RAC2 RASSF9 RBBP8NL RBM24 RBP1 RCN3 RFX8 RGS2 RHBG RHEX RIIAD1 RNF11 RNF128 RNF217 RSPO3 RUNX2 S100A16 S100A5 S100A6 S100A7 S100A7A SARM1 SBK1 SBSN SCARF2 SCG2 SCN2B SCRG1 SCRN1 SERPINB10 SERPINB13 SERPINB2 SERPINE2 SERPINF1 SETBP1 SFTPA2 SGCA SGCB SGCD SGK2 SH3GL3 SHROOM1 SHTN1 SIDT1 SIGLEC15 SIRPB1 SLAIN1 SLC16A2 SLC16A8 SLC22A3 SLC24A3 SLC29A3 SLC2A12 SLC39A14 SLC44A3 SLC44A4 SLC5A1 SMIM22 SORBS3 SP6 SPAG4 SPANXC SPANXD SPINK4 SPON2 SPRR2A SPRR2F SPSB4 SRC SRSF12 ST3GAL5 STARD4 STEAP1B STK32B STX19 SULT2A1 SV2B SV2C SYDE1 SYNDIG1 SYNM TAF4B TAGLN TBC1D3 TBC1D3B TBC1D3F TBC1D3G TBC1D3H TBX1 TBX2 TBX3 TCEAL2 TCF4 TCF7L1 TCHH TCHHL1 TEAD4 TEKT5 TENM3 TGFB1I1 TGFB3 TGFBR3L TGM1 THBS2 THBS4 THSD4 TIMP2 TIPE3 TLL1 TM4SF1 TMC7 TMCC2 TMEM163 TMEM178A TMEM255A TMEM45A TMEM61 TMPRSS2 TNC TNFAIP2 TNFRSF21 TNFSF15 TNN TOX3 TPD52L1 TPM1 TPM2 TPSD1 TRIM31 TSHZ3 TSPAN2 TTC6 TTLL3 TTLL7 TTYH2 TUBA1A TXK UCHL1 UGT1A4 UGT2A3 UGT2B15 UGT2B7 VIM VSNL1 VSTM2L WFDC3 WNT11 WWTR1 XG ZFHX4 ZFP92 ZNF440 ZNF493 ZNF521 ZNF552 ZNF683 ZNF91 ZPLD1
